Paper: PMC12670118
Gene lists read by software from the paper's tables and supplementary files (Rummagene). Names were converted to human gene symbols, whatever the organism studied; row order is not kept.

Column: SC-017-D5SC07181J-s001.pdf-14-ID; SC-017-D5SC07181J-s001.pdf-14-Symbol
Genes (16): MT1A, MT1E, MT1F, MT1X, MT2A, MTF1, MTFP1, MTFR2, SLC30A1, SLC30A3, SLC30A4, SLC30A9, SLC39A3, SLC39A7, SLC39A8, SOD3
